Gene lists read by software from the paper's tables and supplementary files (Rummagene). Names were converted to human gene symbols, whatever the organism studied; row order is not kept.

Genes (7): CD274 CD36 CD248 CD163 NGFR CD200 MCAM
Column: SCI2018-5868745.nxml--Donor_no
Caption: CD271, CD200, CD36, CD274, CD146, CD248, and CD140b. As shown in Figure 3 and **Table 3**  Nonclassical MSC marker expression of pMSCs after P4 in human protein (xeno-free) mediumCD163CD271CD200CD36CD274CD146CD248CD140b

Paper: PMC6192083
